Source: Rummagene, which extracts columns of genes from supplementary tables. Genes are given as human symbols even where the study used another organism, and not in the table's order.

Genes (2453): AARS1, AARSD1, AASDHPPT, ABCB10, ABCC1, ABCC3, ABCD3, ABCE1, ABCF1, ABCF2, ABCF3, ABHD11, ABHD3, ACAA1, ACAA2, ACACA, ACAD9, ACADM, ACADVL, ACAT1, ACAT2, ACBD3, ACD, ACIN1, ACLY, ACO1, ACO2, ACOT13, ACOT7, ACOT9, ACP1, ACSL1, ACSL3, ACSL4, ACTB, ACTL6A, ACTN1, ACTN4, ACTR1A, ACTR2, ACTR3, ADAM10, ADAM15, ADAM9, ADAR, ADD1, ADD3, ADH5, ADIPOR1, ADK, ADNP, ADRM1, ADSL, ADSS2, AFF4, AFG3L2, AGFG1, AGPAT1, AGPS, AGRN, AHCTF1, AHCY, AHCYL1, AHNAK, AIFM1, AIMP1, AIMP2, AIP, AJUBA, AK1, AK2, AK3, AK4, AK8, AKIRIN2, AKR1B1, AKR1C2, AKR1C3, ALAS1, ALDH18A1, ALDH1A3, ALDH1B1, ALDH1L2, ALDH3A1, ALDH3A2, ALDH7A1, ALDH9A1, ALDOA, ALDOC, ALOX15B, ALYREF, AMD1, AMFR, AMMECR1, AMOTL1, AMOTL2, ANAPC5, ANGPTL4, ANKFY1, ANKHD1, ANKLE2, ANKRD17, ANLN, ANP32D, ANP32E, ANPEP, ANXA1, ANXA11, ANXA2, ANXA3, ANXA4, ANXA5, ANXA7, ANXA8, AP1B1, AP1G1, AP1G2, AP1M1, AP1S1, AP2A1, AP2B1, AP2M1, AP2S1, AP3B1, AP3D1, AP3M2, AP3S1, AP3S2, APEH, APEX1, API5, APLP2, APMAP, APP, AQR, ARCN1, ARF4, ARFGAP2, ARGLU1, ARHGAP1, ARHGDIA, ARHGEF1, ARHGEF2, ARID1A, ARL1, ARL14EP, ARL2, ARL6IP5, ARPC1A, ARPC2, ARPC4, ARPC5, ASCC2, ASCC3, ASH1L, ASNS, ASPA, ASPH, ASPM, ASS1, ATAD2, ATAD3A, ATAD3B, ATF6, ATG2A, ATG3, ATIC, ATL2, ATL3, ATP1A1, ATP1B1, ATP1B3, ATP2A2, ATP2B1, ATP5F1A, ATP5F1B, ATP5F1C, ATP5F1D, ATP5IF1, ATP5MC1, ATP5ME, ATP5MF, ATP5MG, ATP5PB, ATP5PD, ATP5PO, ATP6AP1, ATP6V0A2, ATP6V0D2, ATP6V1A, ATP6V1B2, ATP6V1C1, ATP6V1E1, ATP6V1H, ATXN10, ATXN2L, AUP1, AURKA, AZIN1, BABAM1, BAG3, BAG6, BAIAP2, BAIAP2L1, BASP1, BAZ1B, BAZ2A, BCAP29, BCAP31, BCAR3, BCAS2, BCCIP, BCKDHA, BCL10, BCLAF1, BDH1, BID, BIRC6, BLVRA, BMS1, BOD1L1, BOP1, BPNT2, BPTF, BRAT1, BRCA2, BRD4, BRIX1, BROX, BSG, BTF3, BTG3, BUB1, BUB1B, BUB3, BYSL, BZW1, C11orf68, C14orf119, C19orf25, C19orf53, C1orf116, C1orf122, C3, CAB39, CACNA1E, CACYBP, CAD, CALCOCO2, CALD1, CALM1, CALR, CAMK2D, CAND1, CANX, CAP1, CAPG, CAPN1, CAPN2, CAPNS1, CAPRIN1, CAPZA1, CAPZB, CARS1, CASP1, CASP3, CAST, CAT, CAVIN1, CBFA2T2, CBR1, CBR4, CBX1, CBX3, CBX4, CBX5, CBX8, CC2D1A, CCAR1, CCDC124, CCDC174, CCDC47, CCDC50, CCDC59, CCDC86, CCN1, CCNA2, CCNB1, CCNB2, CCND1, CCND3, CCNF, CCNH, CCNK, CCT2, CCT3, CCT4, CCT5, CCT6A, CCT7, CCT8, CCZ1B, CD109, CD2AP, CD2BP2, CD44, CD81, CDC20, CDC25B, CDC27, CDC37, CDC42, CDC42EP2, CDC42EP4, CDC50A, CDC5L, CDC6, CDC7, CDC73, CDCA2, CDCA3, CDCA7L, CDCA8, CDH3, CDK1, CDK12, CDK6, CDK7, CDK9, CDKN1A, CDT1, CDV3, CEBPZ, CELF2, CENPE, CENPF, CEP170, CEP97, CERS2, CETN3, CFAP20, CFAP298, CFL1, CFL2, CGAS, CHAF1B, CHAMP1, CHCHD3, CHD1, CHD1L, CHD2, CHD4, CHD9, CHEK1, CHMP1A, CHMP1B, CHMP2A, CHMP2B, CHMP3, CHMP4B, CHORDC1, CHP1, CHPF, CHTF8, CHTOP, CIAO2B, CIP2A, CIT, CKAP2, CKAP2L, CKAP4, CKAP5, CKMT1A, CLASP1, CLCC1, CLIC1, CLIC4, CLINT1, CLIP1, CLIP4, CLNS1A, CLP1, CLPB, CLPX, CLSTN1, CLTB, CLTC, CLU, CLUH, CMPK1, CNDP2, CNN2, CNOT1, CNOT12, CNOT2, CNOT3, COA4, COASY, COG6, COG8, COL17A1, COL4A2, COL8A1, COLGALT1, COMT, COPA, COPB1, COPB2, COPG1, COPS4, COPS6, COPS8, COPZ1, COQ4, COQ8A, CORO1B, CORO1C, COTL1, COX4I1, COX5A, COX5B, COX6C, COX7A2, COXFA4, CPD, CPNE1, CPNE3, CPSF1, CPSF2, CPSF3, CPSF6, CPSF7, CPT1A, CREB1, CRNKL1, CRYZ, CS, CSDE1, CSE1L, CSK, CSNK1A1, CSNK1D, CSNK1G2, CSNK2A1, CSNK2A2, CSNK2B, CST3, CSTB, CSTF2, CSTF2T, CTBP2, CTNNA1, CTNNAL1, CTNNB1, CTNND1, CTPS1, CTR9, CTSC, CTSD, CTSL, CTSZ, CTTN, CUEDC2, CUL3, CUL4A, CUL4B, CWC22, CWC25, CYB5R3, CYC1, CYCS, CYFIP1, CYP1A1, CYP1B1, CYP51A1, CYRIB, DAD1, DAP3, DAPK3, DARS1, DARS2, DBI, DBN1, DBNL, DCAF10, DCAF13, DCAF7, DCTN1, DCTN2, DCTN4, DCTPP1, DCXR, DDB1, DDB2, DDI2, DDOST, DDRGK1, DDT, DDX1, DDX10, DDX17, DDX18, DDX19A, DDX21, DDX23, DDX24, DDX27, DDX39A, DDX39B, DDX3X, DDX41, DDX42, DDX46, DDX47, DDX49, DDX5, DDX50, DDX51, DDX52, DDX54, DDX59, DDX6, DECR1, DEGS1, DEK, DEPDC1B, DERL1, DGKA, DGKD, DHFR, DHPS, DHRS3, DHX15, DHX30, DHX36, DHX8, DHX9, DIAPH1, DIDO1, DIMT1, DIS3, DKC1, DLAT, DLD, DLG5, DLGAP5, DLST, DNA2, DNAAF5, DNAJA1, DNAJA2, DNAJA3, DNAJB1, DNAJB11, DNAJB12, DNAJC11, DNAJC15, DNAJC19, DNAJC3, DNAJC7, DNAJC8, DNAJC9, DNASE2, DNM1L, DNM2, DNMT1, DNPEP, DNPH1, DNTTIP1, DNTTIP2, DPF2, DPM1, DPM3, DPP3, DPP9, DPYD, DPYSL2, DPYSL3, DRG1, DRG2, DSC3, DSG2, DSG3, DSN1, DSP, DST, DSTN, DTD1, DTL, DUS2, DUSP1, DUSP23, DUT, DYNC1H1, DYNC1I2, DYNC1LI1, DYNC1LI2, DYRK3, EARS2, EBNA1BP2, ECH1, ECHDC1, ECHS1, ECI1, ECPAS, ECT2, EDC4, EEF1A1, EEF1B2, EEF1D, EEF1G, EEF2, EEFSEC, EFEMP1, EFHD2, EFTUD2, EGFR, EGLN1, EGR1, EHD1, EHD2, EHD4, EHMT2, EID2, EIF2A, EIF2AK1, EIF2AK2, EIF2AK4, EIF2B1, EIF2B3, EIF2B4, EIF2B5, EIF2D, EIF2S1, EIF2S2, EIF2S3, EIF3A, EIF3B, EIF3C, EIF3D, EIF3E, EIF3F, EIF3H, EIF3I, EIF3L, EIF4A1, EIF4A3, EIF4B, EIF4E2, EIF4EBP1, EIF4G1, EIF4G2, EIF4H, EIF5, EIF5A, EIF5B, EIF6, EIPR1, ELAC2, ELAVL1, ELF1, ELMO1, ELOB, ELP1, ELP4, EMC1, EMC2, EMC7, EMC8, EMD, EML2, ENAH, ENDOG, ENO1, ENY2, EP400, EPHA2, EPHX1, EPN1, EPPK1, EPRS1, EPS8, EPS8L2, ERCC2, ERCC5, ERG28, ERGIC1, ERH, ERLIN1, ERP29, ERP44, ESD, ESF1, ESRP1, ESRP2, ESRRA, ESS2, ESYT1, ESYT2, ETF1, ETFA, ETFB, ETHE1, EVPL, EWSR1, EXOC1, EXOC4, EXOSC10, EXOSC2, EXOSC5, EXOSC8, EXOSC9, EZR, F11R, FADS2, FAH, FAM120A, FAM32A, FAM50A, FAR1, FARSA, FARSB, FASN, FASTKD2, FASTKD5, FAU, FBL, FBLN1, FBN2, FBXO11, FBXO22, FBXO38, FBXO5, FDFT1, FDPS, FEN1, FGFBP1, FH, FIGNL1, FIS1, FKBP15, FKBP1A, FKBP4, FKBP5, FLAD1, FLII, FLNA, FLNB, FLOT1, FLOT2, FNDC3A, FNDC3B, FOSL1, FPGS, FRG1, FSCN1, FTL, FTO, FTSJ3, FUBP1, FUBP3, FUS, FXR1, FYTTD1, FZD6, G3BP1, G3BP2, G6PD, GABPB1, GADD45GIP1, GALNT2, GALNT7, GALT, GANAB, GAPDH, GAPVD1, GART, GATAD2A, GATAD2B, GBA1, GBF1, GCDH, GCLC, GCN1, GDF15, GDI2, GEMIN4, GEMIN5, GET3, GFM1, GFPT1, GFUS, GGA2, GGCX, GGNBP2, GHITM, GIGYF2, GLG1, GLO1, GLOD4, GLRX3, GLS, GLUD1, GLUL, GM2A, GMFG, GMPS, GNA11, GNAI2, GNAI3, GNAS, GNB2, GNL2, GNL3, GNL3L, GNPAT, GNPDA1, GNS, GOLGA2, GOLGA4, GOLM1, GOLM2, GOLPH3, GOSR1, GOT1, GOT2, GPALPP1, GPATCH4, GPATCH8, GPD1L, GPD2, GPI, GPKOW, GPN1, GPS1, GPT2, GPX1, GRB2, GRHPR, GRIPAP1, GRK2, GRSF1, GSDME, GSN, GSPT1, GSR, GSS, GSTO1, GSTP1, GTF2E2, GTF2F1, GTF2H2, GTF2I, GTF3C1, GTF3C3, GTPBP1, GTPBP4, GTPBP6, GTSE1, H1-1, H1-10, H1-2, H1-3, H1-4, H1-5, H2AC20, H2AZ1, H3C1, H4C1, HABP2, HACD2, HACD3, HACL2, HADH, HADHA, HADHB, HARS1, HAUS6, HAUS8, HAX1, HBS1L, HCFC1, HDAC2, HDGF, HDGFL2, HDHD5, HDLBP, HEATR1, HEBP1, HECTD1, HELLS, HERC1, HERC4, HERPUD1, HGS, HINT1, HJURP, HK1, HLA-A, HMBS, HMGA1, HMGCR, HMGCS1, HMMR, HMOX1, HNRNPA0, HNRNPA1, HNRNPA2B1, HNRNPA3, HNRNPAB, HNRNPC, HNRNPD, HNRNPDL, HNRNPF, HNRNPH1, HNRNPH3, HNRNPK, HNRNPL, HNRNPM, HNRNPR, HNRNPU, HNRNPUL1, HP1BP3, HPF1, HPRT1, HS6ST2, HSD17B10, HSD17B12, HSD17B4, HSDL2, HSF1, HSP90AA1, HSP90AB1, HSP90B1, HSPA13, HSPA14, HSPA1A, HSPA4, HSPA4L, HSPA5, HSPA8, HSPA9, HSPB1, HSPBP1, HSPD1, HSPE1, HSPG2, HSPH1, HYOU1, IARS1, IARS2, IBTK, ID1, IDE, IDH1, IDH3A, IDH3B, IFI16, IFIT5, IFNGR1, IFRD1, IFRD2, IGBP1, IGF2BP2, IGSF8, IK, IL18, IL1A, ILF2, ILF3, IMMT, IMP4, IMPA1, IMPDH1, IMPDH2, INCENP, INF2, INTS11, INTS3, INTS6, INTS7, IPO4, IPO5, IPO9, IQGAP1, IRF3, IRF6, IRX2, IRX4, ISOC2, IST1, ITGA2, ITGA3, ITGA6, ITGAV, ITGB1, ITGB4, ITM2B, ITPK1, ITPR3, JAK1, JAK2, JUNB, JUP, KARS1, KBTBD6, KCTD10, KCTD3, KDM2A, KDM3B, KDM5B, KDM5C, KHDRBS1, KHSRP, KIAA1671, KIF11, KIF14, KIF18A, KIF18B, KIF1B, KIF20A, KIF20B, KIF22, KIF23, KIF2A, KIF2C, KIF3A, KIF3C, KIF4A, KIF5B, KIFC1, KLC1, KLC2, KLF10, KLF13, KLF5, KMT5A, KNL1, KNSTRN, KPNA1, KPNA2, KPNB1, KRR1, KTN1, KYAT3, LAD1, LAMA3, LAMB1, LAMB2, LAMB3, LAMC1, LAMC2, LAMP1, LAMP2, LANCL1, LAP3, LARP1, LARP4, LARP4B, LARS1, LARS2, LAS1L, LASP1, LCP1, LDHA, LDHAL6A, LDHB, LDLR, LETM1, LGALS1, LGALS3, LGALS3BP, LGALS8, LIG1, LIG3, LIMA1, LIN7C, LIX1L, LMAN1, LMAN2, LMNA, LMNB1, LMNB2, LNPEP, LONP1, LONP2, LOXL2, LPIN1, LPP, LRBA, LRP10, LRPPRC, LRRC47, LSM12, LSM2, LSM3, LSM4, LSR, LSS, LTA4H, LTN1, LTV1, LUC7L2, LUZP1, LY6K, LYPLA1, MACO1, MACROH2A1, MAD2L1, MAEA, MAFF, MAGED1, MAGED2, MAGT1, MAK16, MAN1A1, MAP1LC3A, MAP2K1, MAP2K2, MAP2K3, MAP3K20, MAP4, MAP4K4, MAP7, MAP7D1, MAPK1, MAPRE1, MARK2, MAT2A, MAT2B, MATR3, MBD2, MCAT, MCCC1, MCCC2, MCL1, MCM2, MCM3, MCM4, MCM5, MCM6, MCM7, MCMBP, MCTS1, MDC1, MDH1, MDH2, MDM2, ME1, ME2, MED16, MED25, MED4, METAP2, MFGE8, MFN1, MGAT1, MGMT, MGST2, MGST3, MICALL1, MIDEAS, MIF, MINK1, MIPEP, MIS18BP1, MKI67, MKRN2, MLEC, MLF2, MLH1, MMP14, MMUT, MNAT1, MOB1B, MORF4L1, MORF4L2, MOV10, MPDZ, MPG, MRE11, MRPL1, MRPL12, MRPL13, MRPL14, MRPL15, MRPL17, MRPL19, MRPL21, MRPL22, MRPL23, MRPL24, MRPL3, MRPL37, MRPL4, MRPL45, MRPL48, MRPL49, MRPL50, MRPL52, MRPL55, MRPL57, MRPL58, MRPL9, MRPS15, MRPS16, MRPS2, MRPS22, MRPS26, MRPS27, MRPS28, MRPS34, MRPS35, MRPS5, MRPS7, MRPS9, MRRF, MSH2, MSH6, MSN, MSTO1, MT-CO2, MT-ND5, MTA2, MTCH2, MTHFD1, MTHFD1L, MTHFD2, MTIF2, MTPAP, MTPN, MTR, MTREX, MTRR, MVB12A, MVD, MVP, MYBBP1A, MYC, MYD88, MYDGF, MYH10, MYH9, MYL12A, MYL6, MYLK, MYO1B, MYO1C, MYO1D, MYO1E, MYO6, MYOF, MZT2B, NAA15, NAA50, NAB2, NACA, NAMPT, NANS, NAP1L1, NAPA, NARS1, NASP, NAT10, NAV1, NAV2, NAXE, NBAS, NBR1, NCAPD2, NCAPG, NCAPG2, NCAPH, NCEH1, NCLN, NCOA4, NCOA5, NCOR1, NCSTN, NDC1, NDC80, NDEL1, NDRG3, NDUFA10, NDUFA12, NDUFA13, NDUFA5, NDUFA6, NDUFA7, NDUFA8, NDUFA9, NDUFAB1, NDUFAF2, NDUFB1, NDUFB10, NDUFB11, NDUFB3, NDUFB4, NDUFB9, NDUFC2-KCTD14, NDUFS1, NDUFS2, NDUFS3, NDUFS7, NDUFV1, NDUFV2, NECAP2, NEDD1, NEDD4L, NEK2, NELFA, NELFE, NEMF, NFE2L2, NFIB, NFKB1, NFKB2, NFS1, NHERF1, NHLRC2, NHSL1, NIBAN2, NIF3L1, NIT2, NLN, NMD3, NME2, NMT1, NMU, NNMT, NNT, NOB1, NOC2L, NOC4L, NOL10, NOL11, NOL6, NOL7, NOL8, NOLC1, NOM1, NOMO2, NONO, NOP14, NOP16, NOP2, NOP56, NOP58, NOP9, NOPCHAP1, NOSIP, NPDC1, NPEPPS, NPM1, NQO1, NR3C1, NRBP1, NSA2, NSDHL, NSFL1C, NSRP1, NSUN2, NT5C2, NT5E, NTPCR, NUBP1, NUCB1, NUCB2, NUCKS1, NUCLEOLIN, NUDC, NUDCD1, NUDT1, NUDT21, NUDT4, NUDT9, NUF2, NUFIP2, NUMA1, NUP107, NUP133, NUP153, NUP155, NUP160, NUP188, NUP205, NUP214, NUP35, NUP37, NUP50, NUP54, NUP58, NUP85, NUP88, NUP93, NUP98, NUSAP1, NUTF2, NVL, NXF1, OAT, OBSL1, OCIAD1, ODC1, ODF2, OGA, OGDH, OLA1, OPA1, ORC2, ORC3, ORC4, ORC6, OS9, OSBP, OSBPL5, OSBPL8, OSGIN1, OTUB1, P4HB, PA2G4, PABPC1, PABPC4, PABPN1, PACSIN2, PAFAH1B1, PAFAH1B3, PAICS, PAIP2, PAK1IP1, PAK2, PAK4, PALLD, PALM2AKAP2, PALS1, PAM, PAM16, PANK1, PAPOLA, PAPOLG, PAPSS1, PARK7, PARP1, PARP14, PARP4, PBDC1, PBK, PBRM1, PBXIP1, PC, PCBP1, PCBP2, PCCB, PCK2, PCMT1, PCNA, PCNP, PCYOX1, PCYT1A, PCYT2, PDAP1, PDCD10, PDCD11, PDCD4, PDCD5, PDCD6IP, PDCL, PDE12, PDHA1, PDHB, PDHX, PDIA3, PDIA4, PDIA6, PDLIM1, PDLIM4, PDLIM5, PDLIM7, PDPR, PDRG1, PDS5A, PDXK, PEA15, PEBP1, PELP1, PEPD, PER1, PES1, PEX19, PEX6, PFDN1, PFDN2, PFDN4, PFDN5, PFDN6, PFKL, PFKM, PFKP, PFN1, PFN2, PGAM1, PGD, PGK1, PGM1, PGM2, PGM3, PHAX, PHB2, PHF2, PHF6, PHGDH, PHIP, PHLDA1, PHLDA2, PIAS2, PICALM, PIGO, PIMREG, PIP4K2C, PIR, PITRM1, PJA2, PKM, PKMYT1, PKN2, PKP2, PKP3, PLA2G4A, PLAA, PLB1, PLCB3, PLCH1, PLD3, PLEC, PLEKHA2, PLEKHA5, PLIN3, PLK1, PLOD1, PLOD2, PLOD3, PLPBP, PLS1, PLS3, PMF1, PML, PMPCA, PMPCB, PMVK, PNN, PNO1, PNPLA6, PNPT1, POGZ, POLA2, POLD1, POLD2, POLD3, POLDIP3, POLH, POLK, POLR1A, POLR1B, POLR1C, POLR1E, POLR2A, POLR2B, POLR2K, POLR2L, POLR3A, POLR3C, POLR3D, POLR3E, POLRMT, POM121, POMP, PON2, POR, PPA1, PPA2, PPAN, PPAT, PPHLN1, PPIA, PPIB, PPID, PPIF, PPIL3, PPM1B, PPM1G, PPP1CC, PPP1R10, PPP1R12A, PPP1R13L, PPP1R15B, PPP1R18, PPP1R2, PPP1R8, PPP2CA, PPP2R1A, PPP2R2A, PPP3CA, PPP4C, PPP5C, PPP6C, PPT1, PRC1, PRDX1, PRDX3, PRDX6, PRELID1, PREP, PRIM1, PRIM2, PRKAR1A, PRKAR1B, PRKAR2A, PRKCSH, PRKDC, PRMT1, PRMT3, PRMT5, PRORP, PROSER2, PRPF19, PRPF3, PRPF31, PRPF38A, PRPF4, PRPF40A, PRPF6, PRPF8, PRPS2, PRR11, PRR14L, PRRC1, PRRC2A, PRRC2B, PRRC2C, PSAP, PSAT1, PSIP1, PSMA1, PSMA2, PSMA3, PSMA4, PSMA5, PSMA6, PSMA7, PSMB1, PSMB2, PSMB3, PSMB4, PSMB5, PSMB6, PSMB7, PSMB8, PSMC1, PSMC2, PSMC3, PSMC4, PSMC5, PSMC6, PSMD1, PSMD11, PSMD12, PSMD13, PSMD14, PSMD2, PSMD3, PSMD4, PSMD8, PSME1, PSME3, PSME3IP1, PSMF1, PSMG1, PSMG2, PSPC1, PTBP1, PTBP3, PTCD3, PTER, PTGES, PTGFRN, PTGR1, PTK2, PTK2B, PTK7, PTOV1, PTPA, PTPN1, PTPN11, PTPN12, PTPN23, PTPN6, PTTG1, PTX3, PUF60, PUM1, PUM3, PURA, PUS1, PWP2, PXDN, PXN, PYCR2, PYGB, PYGL, QDPR, QKI, QRICH1, QSOX1, QTRT2, RAB10, RAB11A, RAB14, RAB18, RAB1A, RAB2A, RAB3D, RAB3GAP2, RAB5A, RAB5B, RAB5C, RAB6A, RAB7A, RAB8A, RAB9A, RAC2, RACGAP1, RACK1, RAD18, RAD21, RAD23A, RAD23B, RAD50, RAD51AP1, RAE1, RAI14, RALA, RALY, RAN, RANBP1, RANBP10, RANBP2, RANGAP1, RAP1B, RAPH1, RARS1, RASA1, RASAL2, RB1, RBBP4, RBBP5, RBIS, RBM10, RBM14, RBM15, RBM19, RBM22, RBM23, RBM26, RBM27, RBM28, RBM3, RBM34, RBM39, RBM4, RBM5, RBMS1, RBMS2, RBMX, RCC1, RCC2, RCL1, RCN1, RCN3, RDX, RECQL, REEP5, RELA, REST, RETREG3, RETSAT, RFC1, RFC3, RFC4, RFC5, RGS10, RHEB, RHOT2, RIOK1, RIOK2, RLIM, RMP64, RNASEH2A, RNF10, RNF115, RNF17, RNF181, RNF187, RNF2, RNF25, RNF4, RNF40, RNF6, RNGTT, RNH1, RNMT, RNPEP, RO60, RORC, RPA1, RPA2, RPF1, RPF2, RPL10, RPL10A, RPL11, RPL12, RPL13, RPL13A, RPL14, RPL15, RPL17, RPL18, RPL18A, RPL19, RPL22, RPL23, RPL23A, RPL24, RPL26, RPL27, RPL27A, RPL28, RPL29, RPL3, RPL30, RPL31, RPL32, RPL34, RPL35, RPL35A, RPL37A, RPL4, RPL5, RPL6, RPL7, RPL7A, RPL7L1, RPL8, RPL9, RPLP0, RPLP2, RPN1, RPN2, RPRD2, RPS10, RPS11, RPS13, RPS14, RPS15A, RPS16, RPS17, RPS18, RPS19, RPS2, RPS21, RPS24, RPS25, RPS26, RPS27A, RPS28, RPS29, RPS3, RPS3A, RPS4X, RPS5, RPS6, RPS6KA1, RPS7, RPS8, RPS9, RPSA, RRAGA, RRAGB, RRBP1, RRM1, RRM2, RRN3, RRP1, RRP12, RRP15, RRP1B, RRP36, RRP9, RSL1D1, RSU1, RTF2, RTKN, RTL8C, RTN4, RTRAF, RUFY1, RUNX1, RUVBL1, RUVBL2, RXRA, RXRB, S100A11, S100A13, S100A6, S100A9, SACK1A, SACK1B, SACK1D, SACK1H, SACM1L, SAE1, SAFB, SAFB2, SAP18, SAP30, SAP30BP, SAR1B, SARNP, SART1, SART3, SBDS, SBNO2, SCAF11, SCAMP3, SCAND1, SCD, SCD5, SCNN1A, SCO1, SCP2, SCRIB, SDAD1, SDCBP, SDE2, SDHA, SEC14L2, SEC16A, SEC22B, SEC23A, SEC23B, SEC23IP, SEC24B, SEC24C, SEC31A, SEC61A1, SEC61B, SEH1L, SELENOO, SELENOS, SERBP1, SERF2, SERPINA3, SERPINB1, SERPINB5, SERPINB6, SERPINB8, SERPINE1, SERPINH1, SESN2, SET, SETD7, SF1, SF3A1, SF3A2, SF3A3, SF3B1, SF3B2, SF3B3, SF3B6, SFN, SFPQ, SFXN1, SGO2, SGTA, SH2D4A, SH3BGRL3, SH3GL1, SH3GLB1, SH3KBP1, SH3PXD2B, SHARPIN, SHC1, SHCBP1, SHMT2, SHTN1, SIN3A, SKP1, SLAIN2, SLC12A2, SLC1A5, SLC25A11, SLC25A12, SLC25A13, SLC25A24, SLC25A3, SLC25A5, SLC35B2, SLC3A2, SLC75A1, SLC7A11, SLC7A5, SLK, SLX9, SMAD3, SMAD5, SMAP2, SMARCA4, SMARCA5, SMARCAL1, SMARCB1, SMARCC1, SMARCC2, SMARCD2, SMARCE1, SMC1A, SMC2, SMC3, SMC4, SMCHD1, SMNDC1, SMOC1, SMS, SMTN, SNAP29, SNCG, SND1, SNRNP200, SNRNP70, SNRPA, SNRPB, SNRPB2, SNRPD1, SNRPD2, SNRPD3, SNRPF, SNU13, SNX2, SNX3, SNX5, SNX6, SON, SORD, SOX15, SPAG5, SPAG7, SPAG9, SPART, SPC24, SPCS2, SPDL1, SPIN1, SPINT2, SPTAN1, SPTBN1, SPTLC1, SQLE, SQOR, SQSTM1, SRA1, SREBF1, SREBF2, SREK1, SRFBP1, SRGAP2, SRI, SRM, SRP14, SRP19, SRP54, SRP68, SRP72, SRPK1, SRPK2, SRPRA, SRPRB, SRRM1, SRRM2, SRRT, SRSF1, SRSF10, SRSF11, SRSF2, SRSF3, SRSF7, SRSF9, SSB, SSBP1, SSR1, SSR3, SSRP1, ST13, ST14, STARD7, STAT1, STAU1, STAU2, STEEP1, STING1, STIP1, STK10, STK26, STMN1, STOM, STOML2, STRAP, STRIP1, STT3A, STX18, STX5, STX6, STX8, STXBP2, SUB1, SUCLA2, SUCLG1, SUCLG2, SULT1A3, SUMO1, SUMO2, SUN1, SUN2, SUPT16H, SUPT5H, SUPT6H, SUZ12, SVIL, SYAP1, SYF2, SYMPK, SYNCRIP, SYNRG, TAB1, TACC3, TAF15, TAF7, TAF9, TAGLN2, TALDO1, TANK, TAOK2, TAP2, TAPBP, TARBP1, TARDBP, TARS1, TARS2, TAX1BP1, TAX1BP3, TBC1D15, TBCA, TBCB, TBCD, TBL2, TBL3, TCAF1, TCEA1, TCERG1, TCF3, TCOF1, TCP1, TDP2, TEX15, TFAP2A, TFCP2L1, TFE3, TFG, TFRC, TGFB1, TGFBI, TGFBR2, TGIF1, THBS1, THOC2, THOC3, THOC7, THOP1, THRAP3, THUMPD3, TIA1, TIAL1, TIMELESS, TIMM17A, TIMM23, TIMM8B, TIMP1, TIPRL, TJP1, TJP2, TK1, TKT, TLK2, TLN1, TM9SF2, TM9SF3, TMA16, TMA7, TMBIM6, TMCO1, TMED2, TMED9, TMEM109, TMEM209, TMEM214, TMEM33, TMOD3, TMPO, TMSB10, TMSB4X, TMX1, TMX2, TMX3, TNFAIP2, TNIP1, TNPO1, TNPO2, TNRC18, TNRC6A, TNS4, TOB1, TOMM20, TOMM34, TOMM5, TOMM70, TONSL, TOP1, TOP2A, TOP2B, TOR1AIP1, TOX4, TP53, TP53I3, TPGS1, TPI1, TPM2, TPM3, TPM4, TPP2, TPR, TPRG1L, TPX2, TRA2B, TRABD, TRAFD1, TRAP1, TRAPPC1, TRAPPC12, TRAPPC3, TRAPPC4, TRIB3, TRIM25, TRIM27, TRIM28, TRIM29, TRIP10, TRIP12, TRIR, TRMT1, TRMT112, TRPC4AP, TRUB2, TSEN34, TSG101, TSLIG2, TSLIG3A, TSLIG3B, TSNAX, TSPYL1, TSR1, TTC1, TTC4, TTF2, TTK, TTPAL, TUBA1C, TUBA4A, TUBB, TUBB2A, TUBB3, TUBB4B, TUBB6, TUBG1, TUBGCP2, TUFM, TXLNA, TXLNG, TXN, TXNDC12, TXNDC5, TXNIP, TXNL1, TXNL4A, TXNRD1, TXNRD2, TYMS, U2AF2, U2SURP, UAP1, UBA1, UBA2, UBA6, UBAC2, UBAP2, UBAP2L, UBE2E1, UBE2J2, UBE2L3, UBE2M, UBE2N, UBE2R2, UBE2S, UBE2T, UBE2V1, UBE2V2, UBE4A, UBL7, UBLCP1, UBQLN1, UBR3, UBR4, UBR5, UBXN1, UBXN4, UCHL3, UCHL5, UFC1, UFD1, UFL1, UGDH, UGP2, UHRF1, UIMC1, UMPS, UNC45A, UPF1, UQCR10, UQCRC1, UQCRC2, UQCRFS1, UQCRQ, UROD, USE1, USP10, USP14, USP24, USP34, USP39, USP5, USP7, UTP11, UTP14A, UTP18, UTP25, VAMP8, VAPA, VARS1, VASP, VAT1, VCL, VCP, VDAC1, VDAC2, VDAC3, VIM, VIRMA, VPS26A, VPS28, VPS29, VPS35, VPS4A, VPS4B, VPS52, VPS72, VRK2, VTA1, WASF2, WASHC2C, WASHC4, WASHC5, WDHD1, WDR1, WDR18, WDR26, WDR3, WDR33, WDR36, WDR46, WDR55, WDR6, WDR76, WDR77, WRAP53, WRNIP1, WTAP, XAB2, XBP1, XPC, XPNPEP1, XPNPEP3, XPO1, XPO5, XRCC5, XRCC6, XRN2, YAP1, YARS1, YARS2, YBX1, YIF1B, YIPF4, YME1L1, YTHDF1, YTHDF2, YTHDF3, YWHAE, YWHAG, YWHAQ, YWHAZ, ZBTB11, ZBTB38, ZBTB7A, ZC3H11A, ZC3H14, ZC3H15, ZC3HAV1, ZFAND5, ZFP42, ZFP91, ZFR, ZMAT2, ZMIZ1, ZNF106, ZNF574, ZNF598, ZNF609, ZNF622, ZNF638, ZNF654, ZNF8, ZNHIT1, ZNHIT3, ZPR1, ZWINT, ZYX
Column: mmc3.xlsx-Tm_Peptides_Replicate_1-Gene
Caption: Table S2. Tunicamycin Time Course, Related to Figure 2

Paper: PMC6249402 (part 4 of 5)
